Paper: PMC12184985
Gene lists read by software from the paper's tables and supplementary files (Rummagene). Names were converted to human gene symbols, whatever the organism studied; row order is not kept.

Column: NIHMS2081179-supplement-Table_S2.xlsx-Table_S2-Unnamed_6
Genes (54): H1-1, H1-2, H1-3, H1-4, H1-5, H1-6, H2AC1, H2AC11, H2AC12, H2AC13, H2AC14, H2AC15, H2AC16, H2AC17, H2AC19, H2AC20, H2AC21, H2AC4, H2AC6, H2AC7, H2AC8, H2BC1, H2BC11, H2BC13, H2BC14, H2BC15, H2BC17, H2BC3, H2BC5, H2BC9, H3C1, H3C10, H3C11, H3C12, H3C13, H3C15, H3C2, H3C3, H3C6, H3C7, H3C8, H4C1, H4C11, H4C12, H4C13, H4C15, H4C2, H4C3, H4C4, H4C5, H4C6, H4C7, H4C8, H4C9

Column: NIHMS2081179-supplement-Table_S1.xlsx-CCRE_avg_dups_not_masked_bland-Unnamed_22
Genes (65): ACAP2, ATF4, AZIN1, BLTP2, CDC6, CDK12, CDK8, CLTC, CREB1, DNAJA1, DNAJC3, DRC8, EIF1, EIF4A1, ERBB2, FNDC8, FOS, FOXO3, GRB7, HERPUD1, HMGB1, HSPD1, IER5, IKZF3, INTS2, JOSD1, KAT7, LIG3, LNX2, MED1, MIEN1, MMD, MPHOSPH9, MSL1, NABP1, NEUROD2, NR1D1, OAZ1, ORMDL3, PAPSS1, PGAP3, PNMT, POLR1D, PSMD3, PTGES3, PTMA, RARA, RFFL, RGS2, RPL23A, SEC24B, SRSF3, SRSF6, TMEM132E, TOB2, TPT1, TRAF4, TRIM28, UBC, WIPF2, YWHAG, ZBTB18, ZMYM5, ZNF706, ZNF830

Column: NIHMS2081179-supplement-Table_S1.xlsx-CCRE_avg_dups_not_masked_bland-Unnamed_23
Genes (17): CDK12, CLTC, EIF1, ERBB2, FNDC8, GRB7, HSPD1, MIEN1, NR1D1, ORMDL3, PAPSS1, PGAP3, PNMT, RARA, RFFL, SEC24B, TMEM132E
